Source: Rummagene, which extracts columns of genes from supplementary tables. Genes are given as human symbols even where the study used another organism, and not in the table's order.

Genes (17): ATXN3, BCR, CCNB1IP1, DDB2, EPHA10, EPS15, FANCA, HSP90AA1, NACA, NUP98, PCBP2, PDE4DIP, SLC29A1, STK11, TPM3, TYRO3, XKR3
Column: pone.0039987.s001.xls-a_FusionMap_Raw_Results-KnownGene1
Caption: and the raw results for each analysis can be found in Table 1 and **Tables S1**  The raw FusionMap (a) and Tophat-Fusion (b) output following an analysis of the Levin dataset.(XLS)  Click here for additional data file

Genes (26): ABL1, ALS2, ENPP1, FANCA, FKBP5, HSP90AB1, KDM7A, LAT2, MAPK1IP1L, MSN, MTHFD2L, NOS3, NUP214, PDE4DIP, PILRB, PRIM1, SALL1, SET, SLC12A8, SLC60A2, SUZ12, TECPR1, TIMCC, TRIM24, TRIM27, YIPF6
Column: pone.0039987.s001.xls-a_FusionMap_Raw_Results-KnownGene2

Genes (441): AAMDC, AARSD1, ABCA8, ADAMTS17, ADAP1, AEBP2, AHRR, AKNAD1, ALG9, ANAPC5, ANKLE1, ANKRD40, ANO6, ANXA7, APOBEC3D, APOLD1, APPL1, ARFGAP1, ARPC4, ARPP19, ASAH2, ASCC1, ASL, ATF7IP, ATG12, ATIC, ATL2, ATP1B1, ATP5PO, ATPAF1, AXL, BBS5, BCL2L13, BET1L, BRCA2, BRDT, BRIP1, BSCL2, C11orf58, C11orf91, C16orf89, C19orf12, C20orf203, C2orf80, C2orf81, C3orf62, C4BPA, CACTIN, CALR3, CAMKK2, CAPN10, CAPZA2, CARD6, CARF, CASP8, CASTOR1, CCDC13, CCDC198, CCPG1, CD300LG, CD59, CDCP2, CDH17, CDON, CDRT4, CELA3B, CEP192, CERK, CES4A, CFAP206, CFAP263, CHFR, CHIA, CHN1, CHRM3, CHST5, CHURC1, CKLF, CLCNKA, CLEC1A, CLEC7A, CLK1, COA8, COMMD3, COMMD9, COPB1, COPS7B, COX6B2, CPSF2, CPXM2, CRCP, CRLF3, CRX, CSNK1G1, CTSC, CYP4V2, DAG1, DAGLB, DCTN6, DDIAS, DDOST, DDX47, DEAF1, DGLUCY, DHDDS, DIABLO, DIP2C, DISC1, DNAJC16, DNAJC19, DNAJC24, DONSON, DOP1B, DRC8, DSEL, DYNC2LI1, DYNLT2B, DYRK1A, EBF1, EFCAB5, EHD2, EIF2AK2, EIF3L, ELAC1, EPG5, ERBB2, F11R, FAM111A, FAM161A, FAM177B, FAM47E, FARP1, FAT3, FBLN5, FBXO10, FCF1, FDX1, FGD4, FKBP11, FMN1, FRRS1, GABRP, GALNT8, GAPVD1, GARRE1, GDPD1, GFM2, GNB1, GOLGA1, GPD1L, GPR78, GSE1, GTPBP1, GTPBP10, GTPBP4, GXYLT2, H6PD, HAUS2, HAVCR2, HIRA, HLA-DOB, HOGA1, HOOK3, HOXB4, HS1BP3, HS2ST1, HTR1D, IDS, IFIT1B, IFNAR2, IFT38, IFT80, IHO1, IL11, IL12RB1, IL21R, IL23R, IL34, INTS5, IP6K2, IPO11, IQGAP3, IRAG1, IREB2, IRF5, JHY, JOSD1, KANSL3, KCTD14, KHDC1L, KIF23, KLHL6, KLRD1, KMT5B, LCE1D, LDHA, LEFTY1, LEPROTL1, LLPH, LMNTD1, LOXL2, LPAR5, LRRC47, LRRC69, LRRC8C, MACF1, MAP4, MAVS, MCFD2, MDM2, METTL21A, MGARP, MGRN1, MIDEAS, MISO1, MKNK1, MKRN1, MMRN2, MMS19, MOCS3, MORN1, MPHOSPH8, MPPED2, MREG, MRTO4, MS4A6E, MTA3, MTAP, MTMR12, MUSTN1, MYCBPAP, MYLK3, NCCRP1, NDST3, NDUFA13, NDUFA3, NDUFA9, NFRKB, NHLRC4, NHSL1, NME6, NME8, NOL9, NOS1, NOS1AP, NR5A2, NRROS, NUCB2, NUP62, NVL, NXPE3, OBP2A, OGDHL, OLAH, OMP, OPA3, OR7D2, OSTC, OTUD3, PAK2, PAQR5, PCBD2, PCBP4, PCCB, PCDHA9, PCYT1A, PDIA5, PDLIM2, PDP1, PDPN, PDZD9, PEX13, PEX26, PFKFB3, PGAM5, PGPEP1, PHC3, PHKG2, PHYHD1, PIK3C2B, PILRB, PLEKHA5, PLEKHO2, PNO1, POLI, POPDC2, PPME1, PRG2, PRIM2, PRR5, PRRG1, PRSS53, PTCH2, PUS1, PWP2, PXMP2, QTRT2, RAD54L2, RALGAPA2, RALGDS, RAP1B, RASGRP3, RBBP4, RBP7, RCOR3, RD3, RFPL4B, RFT1, RHEX, RHNO1, RHOG, RNF125, RPP30, RPP38, RPS6KA2, RRS1, RTBDN, S1PR2, SARS2, SCAPER, SCARF2, SDHAF2, SDHD, SEC14L2, SEC31A, SEC31B, SELENOH, SERF2, SERINC5, SGCB, SH3BP5, SH3RF1, SHC1, SHE, SKP1, SLC11A2, SLC12A8, SLC22A25, SLC25A34, SLC25A51, SLC2A11, SLC35F4, SLC35F6, SLC68A1, SLC9B2, SLCO1B3, SLCO1B3-SLCO1B7, SMC6, SMIM12, SNRNP27, SNRPB, SNX14, SORBS1, SPATA22, SPECC1L, SPN, SPRED1, SRP19, STMN1, SUGT1, SULT2A1, SUN1, TAB1, TAC3, TBL1XR1, TCP10L, TDG, TEKT3, TEX12, TEX55, TFPI, THNSL1, TIMM10B, TINAGL1, TIRAP, TLCD4, TLR9, TM9SF1, TMBIM1, TMEM135, TMEM14B, TMEM200C, TMEM218, TMEM91, TNFRSF17, TNFRSF9, TNXB, TP53, TPRKB, TRIM13, TRIM5, TRIM65, TRIM66, TRMT11, TRNT1, TSPAN31, TTC9C, TYK2, UBE2G2, USP33, USP46, UTP20, VPS35L, VPS8, VSIG8, VSTM1, XPNPEP3, YAF2, ZBTB24, ZBTB35, ZBTB8A, ZC3H6, ZDBF2, ZDHHC20, ZFAND3, ZFP41, ZIM2, ZMIZ1, ZMYM6, ZNF18, ZNF260, ZNF268, ZNF283, ZNF395, ZNF445, ZNF511, ZNF527, ZNF529, ZNF548, ZNF595, ZNF619, ZNF655, ZNF664, ZNF672, ZNF695, ZNF726, ZNF737, ZNF773, ZNRD2, ZSCAN29, ZSWIM7
Column: pone.0039987.s002.xls-c_FusionMap_Raw_Results-KnownGene1
Caption: “fusion reads” representing the transcript breakpoint of 55 fusion transcripts generated at random (see **Table S2a**)  The sensitivity measurements for each of the 55 simulated fusion genes (a) and the raw FusionFinder (b), FusionMap (c) and Tophat-Fusion (d) output.(XLS)  Click here for additional data file

Genes (431): ABCC5, ABHD14B, ABRAXAS1, ACOX1, ACRBP, ADHFE1, ADORA2A, AFG2A, AHRR, AMN1, ANKDD1A, ANKRD55, ANTXR2, AQP1, AQP6, ARF3, ARMC2, ARPC1B, ARR3, ASAH2B, ASB11, ASTN2, ATF6B, ATP13A5, ATP5MF, ATP5PO, ATP6V0D2, ATP8B1, BCAS3, BCKDHA, BCO2, BDH2, BEND2, BMI1, BPGM, BUD31, C1orf226, C22orf39, C6orf132, C8orf58, CALU, CASS4, CAST, CATSPER3, CCDC74A, CCL22, CCL28, CD59, CDC42EP1, CDC42EP3, CDH9, CDK20, CENPN, CERCAM, CFAP298, CFAP45, CFAP92, CFLAR, CHERP, CHMP4A, CLCC1, CLCNKB, CLDN12, CLDN15, CLEC2D, CMTM1, CNN2, CNOT10, CNTF, COX17, COX19, COX6B2, CPT1A, CPZ, CRCP, CRHR1, CSAD, CTDSPL, CTSD, CYB5R5, CYFIP2, CYLC1, CYP3A4, CYP3A43, DAW1, DCDC2, DCPS, DCTN5, DCTN6, DCUN1D4, DDX11, DECR1, DENND6A, DISC1, DNAAF4, DNAJB11, DNHD1, DOCK8, DRC9, DSEL, DYNC1I1, DYNC1LI1, DYNC2LI1, DYNLT2B, DYNLT3, EFCAB14, EGF, EIF3D, ELP3, ELP6, ENTPD4, EPDR1, ERMN, ESRP1, EXOC6, FAM120AOS, FAM135A, FAM221A, FAM50A, FBXO16, FBXO17, FBXO25, FDXACB1, FEZ1, FGFR4, FNTA, FNTB, FRMD1, FUT1, FYN, GABRP, GALNT8, GARIN1A, GATD3, GBGT1, GDA, GET4, GIGYF2, GINS1, GK5, GLI4, GNE, GNPNAT1, GOLGA3, GOLM1, GOSR2, GPD1L, GPKOW, GPR35, GPR4, GSTCD, GTF3C3, HAVCR2, HBP1, HECW1, HGSNAT, HHLA1, HIGD1A, HIVEP1, HMBOX1, HMGA1, HNRNPLL, HNRNPUL2, HOOK3, HPRT1, HSD17B13, HTR2A, HYCC2, HYPK, IFT81, IL10RB, IL2RB, IL9R, ING3, INTS8, IQCE, IRF2, IRGM, JCHAIN, KCMF1, KCNA6, KDELR2, KDM5C, KDM5D, KHDC1, KLC1, KLHL22, KLHL30, KLHL41, KLKB1, KMT2E, LCE1C, LEPROT, LEPROTL1, LPAR6, LPIN1, LPP, LRRC69, LRRC70, LRRC8D, LSM5, LY6E, MACF1, MAPK10, MAPKAP1, MATR3, MCM3, MCTS1, MCU, MDGA1, MECOM, MED7, MGRN1, MICB, MID1, MIEF1, MIF, MIGA2, MITF, MOB3C, MORC3, MRM2, MS4A14, MTDH, MTERF4, MTFP1, MTNR1A, MUTYH, MXD1, MYO1A, NCBP1, NDUFB8, NDUFC1, NDUFC2, NDUFS8, NECTIN2, NFS1, NLN, NLRP2, NOSIP, NRXN1, NSD1, NUP188, NXNL2, NXPE3, OCIAD1, OGT, OR10G3, ORAI2, OSBPL2, OTUD6B, P3H3, P3H4, PACRGL, PARP14, PARVB, PCLAF, PCMT1, PDCD6, PDK2, PDZRN3, PECR, PEG3, PGAM5, PI4K2A, PIGQ, PIGX, PILRA, PLA2G6, PLCXD1, PLET1, PLS1, PMS1, PNMA2, PNPLA7, POLH, POPDC1, POT1, PPARG, PPIL3, PPP1R9A, PPP4R2, PRAP1, PSMA1, PSMB9, PSPH, PTBP3, PTPA, PYCR2, QPRT, QTRT2, RAB30, RACK1, RAN, RAP1B, RASGRP3, RBL2, RBM4, RBM4B, RBX1, RCN1, RLIM, RMDN1, RNASET2, RNF216, RNF4, RNF7, RPE, RTN4IP1, SAR1B, SAXO4, SCAI, SCLY, SEC14L1, SEC22A, SELENOT, SERINC5, SH3BP1, SH3BP2, SH3TC2, SHB, SHC4, SHLD1, SHROOM3, SIGLEC11, SLC25A17, SLC26A7, SLC28A1, SLC31A1, SLC35A1, SLC37A3, SLC43A3, SLC5A10, SLC9B1, SLCO1A2, SLCO1B1, SLCO1B3-SLCO1B7, SMAD4, SMU1, SNCAIP, SNTB2, SNTG2, SNX22, SOD2, SPAG11B, SPN, SS18, SSR3, ST6GAL1, ST7, STBD1, STEAP4, STRN4, STYXL1, SUMO3, SYCP2L, SYK, SYNCRIP, TAF6, TAP2, TAPBP, TARP, TBC1D10A, TBXA2R, TCAIM, TCEANC, TEX11, TEX12, TEX264, TGS1, TIRAP, TKT, TM4SF18, TM4SF19, TMBIM1, TMBIM4, TMEM209, TMEM67, TMIGD2, TOMM5, TPMT, TPRKB, TRIM13, TRIM59, TRIP12, TRPV3, TSPAN7, TSTD1, TTLL3, TUBA8, TULP3, TVP23A, TWF2, TYK2, UBAP1, UBE2D4, UBFD1, UBR2, UBXN4, UPK1B, USP38, UTY, VKORC1, VPS33A, WDR17, XXYLT1, YJEFN3, ZBTB38, ZC3H12B, ZFAT, ZMYM6, ZNF148, ZNF169, ZNF3, ZNF343, ZNF395, ZNF445, ZNF446, ZNF483, ZNF551, ZNF562, ZNF592, ZNF619, ZNF662, ZNF669, ZNF706, ZNF707, ZNF726, ZNF785, ZNF81, ZNF829
Column: pone.0039987.s002.xls-c_FusionMap_Raw_Results-KnownGene2

Genes (36): ACSM5, ARMC2, ARR3, CDK20, CERCAM, CFAP92, COX6A2, CUL4B, DDOST, DNAJC25, EBF1, F11R, GTPBP4, HTR2A, IFT81, LAMB1, MAPKAP1, MITF, NECTIN2, NHSL1, OR8J1, OTUD6B, OXR1, PDZRN3, PLEKHB2, PLET1, PPP1R9A, PTCH2, RNASEL, S100A3, TARP, TBL1Y, TIRAP, UBFD1, WDR82, ZMIZ1
Column: pone.0039987.s002.xls-d_Tophat-fusion_Raw_Results-Gene_on_left

Genes (36): ACAD10, AGAP1, BCL10, BPGM, CA5B, CACTIN, CAPN5, CHST11, COMMD9, CTSC, CWC25, HPRT1, IFIT1B, ING3, KCMF1, KIF23, LEPR, LORICRIN, OGDHL, PDP1, PLEKHA5, POLI, RAN, RFPL4B, SACS, SH3RF1, SLC35F4, SRP19, SSBP3, SULT1A3, SULT1A4, TMEM200C, TMEM218, TULP1, ZNF552, ZNF773
Column: pone.0039987.s002.xls-d_Tophat-fusion_Raw_Results-Gene_on_right

Paper: PMC3384600
